Gene lists read by software from the paper's tables and supplementary files (Rummagene). Names were converted to human gene symbols, whatever the organism studied; row order is not kept.

Genes (6): TNFSF15 TRAF1 TNFSF14 TNFRSF1A NFKB1 RPS6KA4
Column: 13073_2016_329_MOESM9_ESM.xlsx-Sheet1-Gene

Genes (93): TNFRSF12A TAB2 MAP3K5 TNFSF18 TBK1 TNFRSF21 LTBR TNFRSF17 TNFSF11 TNFRSF25 TNFSF4 CHUK CD40 MAPK14 FADD TRAF5 LTB RELT TNF TNFRSF18 TNFRSF9 TRAF1 EDAR TNFRSF11A IKBKE RPS6KA4 PGAM5 CFLAR MAP2K6 TNFRSF10D MAP3K14 CD27 NFKB1 TNFRSF13B TNFRSF8 RELB CASP8 TNFSF13B ITCH CASP10 TNFRSF10A TAB1 CASP3 TRADD IKBKB TNFRSF10B FAS TNFSF13 CASP7 MAP2K1 TNFRSF4 FOS TNFSF8 TRAF4 TANK TNFSF10 NFKB2 MAP3K7 RIPK3 MAGI2 MAP2K4 MAPK1 NGFR CD70 RELA TNFRSF1B TNFSF14 TNFRSF10C JUN TNFRSF13C TNFSF15 TNFSF9 TRAF6 MAP3K8 BTLA MAP2K3 DNM1L TNFRSF1A TNFAIP3 RIPK1 TNFSF12 FASLG CREB3 JUND TNFRSF11B MLKL LTA TRAF3 TNFRSF6B TNFRSF14 TNFRSF19 MAP2K7 TRAF2
Column: 13073_2016_329_MOESM2_ESM.xlsx-Sheet1-Gene_Symbol

Genes (51): TNFRSF10A TRAF2 TNFSF13B TNFRSF1A TAB2 LTB CD70 TNFSF15 ITCH DNM1L IKBKB LTBR TNFRSF10C CHUK MAPK14 LTA RPS6KA4 CFLAR TRAF1 CD40 MAGI2 MAP3K5 TNFSF10 RELT TNFRSF12A TBK1 MAP3K7 TRAF3 TNFSF14 NFKB1 IKBKE RIPK1 TNFRSF14 CASP8 TNFRSF25 TNFRSF10B TNFRSF10D MAP2K6 MLKL RELA TNFSF18 TNFRSF18 MAP2K1 FADD TNFSF11 FAS TNFRSF4 TNFRSF9 MAP3K8 CASP7 TNFSF8
Column: 13073_2016_329_MOESM7_ESM.xlsx-CD4_eQTLs_comp_previous_txt-Gene_Symbol; 13073_2016_329_MOESM8_ESM.xlsx-Sheet1-Gene

Paper: PMC4952362
